Paper: PMC4438505
Source: Rummagene, which extracts columns of genes from supplementary tables. Genes are given as human symbols even where the study used another organism, and not in the table's order.

Column: 12885_2015_Article_1412.nxml--ID
Caption: groups. A first comparison between the means of the values from each group extracted 2**1**  Gene CpG-island methylation profiles associated with metastatic relapseBRCA1CALCACASP8CCND2DAPK1EDNRBFHITICAM1MCTS1FABP3DNAJC15MSH2MYOD1CDKN2APAX5PGK1PGRRARBPRKCDBPTHBS1RANKL
Genes (21): FHIT MYOD1 CALCA ICAM1 DNAJC15 RARB CAVIN3 THBS1 MCTS1 CCND2 FABP3 PAX5 MSH2 BRCA1 CASP8 EDNRB DAPK1 PGK1 TNFSF11 CDKN2A PGR

Column: 12885_2015_Article_1412.nxml--Model
Genes (7): DAPK1 BRCA1 CDKN2A TNFSF11 CAVIN3 PGR MSH2
